Paper: PMC7826213
Source: Rummagene, which extracts columns of genes from supplementary tables. Genes are given as human symbols even where the study used another organism, and not in the table's order.

Column: IJAC2021-8858501.nxml--Serial_no_1
Caption: B, C, D, E, F, and G, and their related messages are given in **Table 1**  Source and serial number of each passel sampleC3D1D2E1E2E3E4E5F1F2F3F4F5F6F7F8G1G2
Genes (12): FAU HTR1E RPS19 RPS20 RPS21 RPS23 RPS24 RPS25 RPS26 RPS27 RPS28 RPS29

Column: IJAC2021-8858501.nxml--Item_no_1
Caption: B, C, D, E, F, and G, and their related messages are given in **Table 1**  Source and serial number of each passel sampleC3D1D2E1E2E3E4E5F1F2F3F4F5F6F7F8G1G2
Genes (10): ARHGEF15 ATP5PF C3 DIO2 F2 F3 F5 F7 F8 PRB3

Column: 8858501.f1.docx-1-Serial_No
Caption: Supplementary data related to this article can be found in supplementary information  Click here for additional data file
Genes (19): FAU HTR1E PSMD1 RPS13 RPS15 RPS16 RPS17 RPS18 RPS19 RPS20 RPS21 RPS23 RPS24 RPS25 RPS26 RPS27 RPS28 RPS29 RPS5
